Paper: PMC9381580
Source: Rummagene, which extracts columns of genes from supplementary tables. Genes are given as human symbols even where the study used another organism, and not in the table's order.

Column: 41416_2022_Article_1842.nxml--Gene_symbol
Caption: to maximise the performance of the classifier. Thirty-two positive (pCR, TRG = 100%) and 3**2**  List of 21 transcripts in the classifierCGREF1FZD10ASPMSHTN1CCNB1CXCL10CFAP61XPO1BRCA1TMPOCASC5FANCMBLMHOMER1TNPO3CENPLCSPP1STARD3DNAAF3MCM5TSNAX
Genes (21): ASPM, BLM, BRCA1, CCNB1, CENPL, CFAP61, CGREF1, CSPP1, CXCL10, DNAAF3, FANCM, FZD10, HOMER1, KNL1, MCM5, SHTN1, STARD3, TMPO, TNPO3, TSNAX, XPO1
